Paper: PMC12280946
Source: Rummagene, which extracts columns of genes from supplementary tables. Genes are given as human symbols even where the study used another organism, and not in the table's order.

Column: pnas.2424666122.sapp.pdf-2-Human_Gene
Genes (7): CXCL8 IFNB1 IL1B IL6 ISG15 MX1 STAT1

Column: pnas.2424666122.sapp.pdf-3-Unnamed_0
Genes (6): ACTB CDKN2A GAPDH IFIT3 ISG15 STING1
